Gene lists read by software from the paper's tables and supplementary files (Rummagene). Names were converted to human gene symbols, whatever the organism studied; row order is not kept.

Genes (46): ADAM9 ADAMTS1 ADAMTSL2 AMFR CAV1 CAV2 CCN1 CCN2 CD24 CD47 CD74 CD99L2 CDH5 CREBBP CSF1 CXCL1 CXCL12 CXCL14 CXCL6 FAP FOS FURIN GDI2 GPR108 IGF1R IGFBP3 IGFBP5 IL6 ITGAV JUN KIF1B KIF1C KIF6 LIF MAP4K3 MAPKAPK2 MCAM MIF MME MMP3 PDGFC PDGFRA TNFRSF11B TNFSF12 TRAF7 VCAN
Column: oncotarget-08-80235.nxml--Gene
Caption: expression analysis of MSCs exposed to the CM derived from the HCC tumors (PT-7, PT-**1**)  Genes differentially expressed in MSCs stimulated with CM (PT-7, PT-12, HC-PT-5 or HuH7) in comparison to unstimulated MSCsCTGFCYR61TNFSF12CXCL1LIFCSF1MIFPDGFCCXCL6IL6CXCL14CXCL12AMFRTRAF7PDGFRAIGF1RTNFRSF11BGPR108CD74FURINADAMTS1MMEFAPMMP3ADAM9ADAMTSL2CD47ITGAVMCAMCDH5CD24CD99L2GDI2FOSJUNMAPKAPK2CREBBPMAP4K3KIF1BKIF6KIF1CCAV1CAV2IGFBP5IGFBP3VCAN

Paper: PMC5655193
